Paper: PMC10756874
Source: Rummagene, which extracts columns of genes from supplementary tables. Genes are given as human symbols even where the study used another organism, and not in the table's order.

Column: 18_2023_Article_5080.nxml--Gene
Caption: RNA was isolated using TRIzol reagent. cDNA was synthesized by M-MLV Reverse Transcriptase (Promega, M**1**)  Primers used in the study (RT-qPCR)TRIOAnti-senseTRIOBPACTA2COL1A1FN1VIMACTBGAPDH
Genes (8): ACTA2, ACTB, COL1A1, FN1, GAPDH, TRIO, TRIOBP, VIM
